Paper: PMC7554339
Gene lists read by software from the paper's tables and supplementary files (Rummagene). Names were converted to human gene symbols, whatever the organism studied; row order is not kept.

Column: Data_Sheet_1.docx-1-GeneSymbol
Caption: related to HL and also included in the list of lncRNAs associated with DLBCL (**Supplementary Table S1**)  Click here for additional data file
Genes (24): BCL6, UHMK1, HDAC9, RAPH1, EIF4B, CBFA2T3, JAK1, ATM, MCL1, FOXO1, ZHX2, PTEN, SPEN, CALM1, GCSAM, TSC1, LPP, SLC40A1, KMT2D, MAP3K8, TIMP2, ELK3, ARHGEF7, FBXO11

Column: Data_Sheet_1.docx-1-GeneSymbol_1
Caption: related to HL and also included in the list of lncRNAs associated with DLBCL (**Supplementary Table S1**)  Click here for additional data file
Genes (23): GNA13, HIF1A, PER2, SNAP25, IL1A, FGF2, SIX1, KMT2A, ETS1, BCL11A, MDM4, IGF1R, ARF1, MLLT10, IL15, ARHGEF7, FAS, IRF4, CSF1, BCL2, CCR7, HDAC9, TP53
